Paper: PMC12888507
Source: Rummagene, which extracts columns of genes from supplementary tables. Genes are given as human symbols even where the study used another organism, and not in the table's order.

Column: 12864_2025_Article_12409.nxml-Table_6-Gene_name
Genes (9): DOK7 CPXM2 AFAP1 MICAL2 HBB HBA1 SLC20A2 GPR4 CEMIP
